Paper: PMC12021963
Gene lists read by software from the paper's tables and supplementary files (Rummagene). Names were converted to human gene symbols, whatever the organism studied; row order is not kept.

Column: 726_2025_3452_MOESM1_ESM.xlsx-Sheet1-CDO1
Genes (609): ABAT ABCA4 ABCB1 ABCB11 ABCB4 ABCC1 ABCC10 ABCC11 ABCC2 ABCC3 ABCC4 ABCC8 ABCG2 ABCG5 ABCG8 ACE ACKR1 ACP1 ACSS2 ACVR1B ADA ADCY1 ADCY10 ADIPOQ ADO ADPRH ADSL AFP AGER AGMAT AGT AGXT AKR1B1 AKR1C4 AKR1D1 AKT1 ALB ALDH1A3 ALDH1B1 ALDH1L1 ALDH2 ALDH3A1 ALDH3A2 ALDH3B1 ALDH3B2 ALDH4A1 ALDH5A1 ALDH7A1 ALDH9A1 ALOX12 ALOX15 ALOX15B ALOX5 ALPL AMACR ANXA5 AOX1 APOA1 APOB APOC3 APP APRT ARG1 ARG2 ARL6IP5 ARSH ASPA ASRGL1 ATP2A3 ATP8A1 ATP8B1 ATXN1 AURKA B2M BAAT BAX BBC3 BCL2 BDNF BIRC5 BLVRB BTD C19orf12 C1S CACNA1B CALB1 CALM1 CAMK2G CARNS1 CASP3 CASP8 CASP9 CAST CAT CAV1 CBS CCK CCL27 CCNC CCND1 CD1D CD36 CD40LG CDC42 CDKN1B CEL CELF1 CES1 CFL1 CFTR CHKA CHRM3 CHRNA7 CHUK CLCN3 CLPS CNDP1 CNTN6 COA6 CP CPA6 CPQ CREB1 CRH CRYAB CS CSAD CSMD1 CSN1S1 CTH CTNNB1 CXCL2 CXCL8 CYBA CYBB CYCS CYP27A1 CYP2D6 CYP2E1 CYP3A4 CYP7A1 CYP7B1 DAO DAOA DDAH2 DDC DHRS9 DLD DMD DNM3 DPYD DRD1 DRD2 DUSP1 DUSP19 EDN1 EGF EGFR EGR1 EHHADH ELANE ENO2 ENPP7 ENTPD2 EPO EPX ERBB4 ESRRB EZH2 F12 F2 F2R F3 F5 FAAH FAAH2 FABP1 FABP2 FABP3 FABP5 FABP6 FADD FAS FBXW7 FGF1 FGF19 FGF2 FGFR2 FGFR4 FMO1 FMO2 FMO3 FMO4 FMO5 FMR1 FOXA1 FOXQ1 FURIN FXYD1 FYN GABBR1 GABRA1 GABRA2 GABRA3 GABRA4 GABRA5 GABRA6 GABRB1 GABRB2 GABRB3 GABRD GABRE GABRG1 GABRG2 GABRG3 GABRP GABRQ GABRR1 GAD1 GAD2 GADL1 GAL GAMT GAPDH GARS1 GAST GATA1 GATA4 GATM GBA1 GCG GCK GCLC GDAP2 GET1 GFAP GGT1 GGT5 GGT6 GGT7 GHR GHRL GJA1 GJB2 GLRA1 GLRA2 GLRA3 GLRB GLS GLUD1 GLUD2 GLUL GORASP1 GOT2 GPBAR1 GPHN GPLD1 GPR158 GPT GRIN2B GRK6 GRM3 GRM5 GSR GSTP1 GTPBP1 GTPBP3 GUCA2A GYPE HLA-C HMGB1 HMGCR HMOX1 HNF4A HOXB7 HP HPN HPRT1 HSD11B1 HSD11B2 HSD17B4 HSF1 HSP90AA1 HSP90B1 HSPA1A HSPA8 HSPB1 HTR2A HTT IAPP IDE IDO1 IFNG IGF1 IGF2 IGF2BP2 IGFBP5 IL17A IL1A IL1B IL2 IL6 INS INSR IRS1 ITGA2 ITGA5 ITGB1 JAK2 JUN KCNJ11 KCNK1 KCNQ1 KCNQ2 KCNT1 KLF2 KPNA2 KRIT1 KYNU LDLR LEP LIMK2 LIN28A LOX LPL LPO LRG1 LRRC8A LRRC8B LRRC8C LRRC8D LRRC8E LTF LYN MAOB MAP3K21 MAP3K5 MAPK1 MAPK10 MAPK14 MAPK3 MAPK8 MAPT MBP MC4R MCL1 MMP1 MMP13 MMP2 MMP9 MOCS1 MOCS2 MOCS3 MPO MRGPRD MS4A1 MS4A14 MS4A5 MS4A6E MS4A7 MSMB MSRA MSRB1 MSRB2 MTARC2 MTDH MTO1 MTOR MUC20 MUC4 MYB MYCN MYLK NAGLU NARS2 NCF2 NCOA3 NES NFAT5 NFE2L2 NLRP12 NOS2 NOS3 NOTCH1 NOTCH3 NOVA1 NPPA NPY NR1H2 NR1H3 NR1H4 NR3C2 NR5A1 NT5C NT5C2 NTS NUMA1 OCLN ODC1 OGDH OLR1 OPRM1 OVGP1 OXTR PAH PARP1 PATZ1 PC PCDH1 PCSK6 PDK2 PDLIM3 PDP1 PDX1 PDXK PER2 PFN2 PHGDH PIK3CA PIK3CB PIK3CG PIK3R1 PLA2G1B PLA2G2A PLA2G4A PLK1 PLPBP PNLIP PNOC PNPO POMC PON1 POU2F1 PPARA PPARG PPCS PRDX1 PRKAB1 PRKCZ PRR15L PRTN3 PSAP PSPH PTEN PTGS2 PTK2 PTK2B PTPN3 PVALB PXDN QDPR RAF1 RAPSN RASSF10 RCVRN REN RGS1 RGS7 RHO RLBP1 RNASE1 RNASE3 RPE65 RPS27A RXRA S100B S1PR2 SCARB1 SCN8A SCNN1A SCNN1B SCNN1G SCRN2 SCT SERPINA1 SERPINF2 SGK1 SGK3 SIRT1 SLC10A1 SLC10A2 SLC12A2 SLC15A1 SLC16A1 SLC16A10 SLC16A6 SLC17A5 SLC19A3 SLC1A1 SLC1A3 SLC1A4 SLC22A1 SLC22A13 SLC22A2 SLC22A5 SLC22A6 SLC22A8 SLC25A17 SLC27A1 SLC27A2 SLC27A5 SLC27A6 SLC2A2 SLC35F3 SLC36A1 SLC38A1 SLC38A2 SLC38A4 SLC3A1 SLC4A1 SLC51A SLC51B SLC5A1 SLC5A2 SLC5A3 SLC5A6 SLC6A1 SLC6A11 SLC6A12 SLC6A13 SLC6A14 SLC6A18 SLC6A6 SLC6A8 SLC7A11 SLC7A5 SLC8A1 SLC9A3 SLCO1A2 SLCO1B1 SLCO1B3 SLCO1C1 SLCO2A1 SLCO2B1 SLCO3A1 SLCO4A1 SLIT2 SLPI SMC2 SMURF2 SNCA SOAT1 SOD1 SOD2 SORD SOX2 SOX4 SPESP1 SRC SRD5A1 SREBF1 SRF SST STAT1 STAT3 STAT5A STAT5B SUCLG1 SULT2A1 SUOX SYK TCF7L2 TEAD1 TENM4 TERT TESC TF TGFB1 TGM6 TIMP1 TIMP2 TJP1 TMPRSS15 TNF TNFRSF1A TNFRSF21 TNFSF10 TP53 TP63 TPH1 TRADD TRAF3 TRMU TRPC6 TRPV1 TSPO TTN TUG1 TXN TXNIP UBC UCHL1 UCP2 UGT1A1 UPB1 UTRN VCL VDAC1 VDR VEGFA VIP WNK3 WT1 XBP1 XDH YAP1 YOD1 YY1 ZAP70
